Paper: PMC13791588
Source: Rummagene, which extracts columns of genes from supplementary tables. Genes are given as human symbols even where the study used another organism, and not in the table's order.

Column: RA-OLF-D6RA09787A-s004.xlsx-S6-Gene_symbol
Genes (105): ADAMTS5, AGTR2, ALOX5, ALOX5AP, APLNR, AR, BCL2L1, BRD3, BRD4, CA12, CA2, CA4, CA7, CA9, CACNA1B, CCKAR, CCR1, CCR9, CD274, CETP, CFD, CHRNA7, CMA1, CTSA, CTSG, CTSK, CTSS, CXCR4, CYP11B1, CYP11B2, DAO, DGAT1, DGAT2, DRD5, ENPP1, ERN1, F10, F12, FABP4, FABP5, FAP, FBP1, FKBP5, FPR2, GHSR, GLS, HDAC6, HDAC8, HSD11B1, HSD17B1, HSP90B1, HTR3A, HTR6, IMPDH2, KAT6A, KCNH2, MAP4K1, MASP2, MME, MTNR1B, NOS2, NRAS, OPRD1, OPRL1, OXTR, P2RY14, PARP1, PDE10A, PDE2A, PER2, PI4KB, PIK3CA, PIK3CD, PIK3CG, PIK3R2, PIN1, PRMT5, PSMB8, PTGER1, PYGL, SCD, SCN1A, SCN5A, SCN9A, SIGMAR1, SLC16A1, SLC5A2, SLC6A2, SLC6A4, SLC9A1, SNCA, SPR, STAT6, TACR1, TACR3, TBXAS1, TEC, TFPI, TMEM97, TNIK, TNKS, TNKS2, TRPV1, TXK, USP30

Column: RA-OLF-D6RA09787A-s004.xlsx-S7a-Symbol
Genes (24): BDNF, CACNA1H, CACNA2D1, CCR2, CX3CR1, GJA1, GLUL, IRF8, MPZ, NFKB1, OPRL1, P2RX4, PPARG, PTGS2, SCN10A, SCN11A, SCN9A, SIRT1, SLC1A2, THBS4, TLR4, TNF, TRPA1, TRPV1
